Paper: PMC10831913
Gene lists read by software from the paper's tables and supplementary files (Rummagene). Names were converted to human gene symbols, whatever the organism studied; row order is not kept.

Column: CAM4-13-e6964-s001.docx-0-MMP9
Genes (13): CCL2, CCND1, CDH1, CLDN1, COL1A1, GAPDH, IGF2R, IL6, KDR, MMP2, TIMP1, VIM, ZEB1
